Gene lists read by software from the paper's tables and supplementary files (Rummagene). Names were converted to human gene symbols, whatever the organism studied; row order is not kept.

Genes (302): AARS2, ABCG1, ABLIM2, ACADSB, ACTG2, ADAM19, ADAM22, ADAM32, ADAMTS8, ADAMTS9, ADO, AFF2, AFG2B, AGR2, ALDH6A1, ALKAL2, AMOT, ANAPC4, ANG, ANK3, ANKFN1, ANKRD37, ANO3, AOC1, APOBR, APOL4, ARHGAP35, ASPH, ASS1, ATP12A, ATP6V0E2, ATP6V1G1, B4GALNT2, BARD1, BBOF1, BCKDHB, BCL2A1, BDKRB2, BTAF1, C10orf143, C11orf96, C1QTNF6, C2, CAPN6, CAPS, CARMIL1, CAV2, CCDC102B, CCDC146, CCDC149, CCDC184, CCL21, CCN3, CD24, CD36, CD38, CDC14A, CDC40, CDC42SE2, CEP70, CERKL, CFAP44, CFB, CHST4, CITED4, CKB, CLASP2, CLU, COLEC11, COMP, COXFA4L3, CPT1A, CREB3L1, CRYM, CSF2RA, CSRP2, CTAGE1, CWH43, CXCL14, CXCR4, CYP26A1, DCAF15, DGKB, DHRS3, DLX6, DNAI3, DPP4, DUOX1, DUOXA1, DUOXA2, DUSP5, DYNC1I1, DYSF, EDN3, EFEMP1, EHF, ELP3, ENY2, EPHA7, F2RL2, FA2H, FABP3, FAM124B, FAM13A, FAM169A, FAM20A, FBXL22, FCER1G, FGA, FKBP3, FKBP5, FKRP, FMOD, FNDC4, FOLR1, FREM2, FZD3, GAS1, GAST, GATA6, GCNT2, GFOD1, GMNC, GMPR, GNG11, GNG4, GOLT1A, GPSM2, GPX3, GPX6, GRIA2, GRIN1, HABP2, HEY1, HEY2, HGD, HLA-DOB, HOMER2, HS6ST1, IFNGR1, IGFBP4, IGFBP6, IGSF3, IL19, IL33, IMPA1, IMPA2, ISM1, ITGA2, ITGA3, ITGA4, ITGA6, ITGB3, ITGB8, KCNC2, KCNG1, KCNH6, KCNK3, KIAA0513, KIT, KLHL31, KRTAP3-3, LAMA4, LAMB3, LBH, LBP, LGI2, LGR4, LILRA2, LNX2, LRRC17, LRRC26, LYZ, MALL, MAOB, MAP2K3, MAP2K6, MCCC2, MCOLN3, MEGF10, METAP1, MIA2, MKRN3, MLPH, MMP7, MPZL2, MSX1, MTHFD1L, MUC15, MUC16, MUC7, MYOCOS, NDUFAF1, NFXL1, NLK, NLRP2, NNMT, NPAS3, NPR1, NRAP, NRXN1, OCLN, OPRK1, OPRPN, OR10H5, OSER1, OXCT1, P3H2, PAEP, PCDH19, PCDH7, PGBD5, PI15, PIWIL2, PKHD1L1, PLAT, PLCB1, PLIN2, POU2AF3, PPARG, PPM1H, PPP1R37, PRKX, QPRT, RAB4A, RANBP17, RARRES1, RBM28, RNF32, RPS6KA5, RSPO3, RXFP1, SAMD13, SCD5, SCNN1A, SDK2, SEMA3C, SEMA3G, SEPTIN4, SERPINB11, SERPINB9, SERPIND1, SERPINE1, SGCD, SGK1, SH3YL1, SHISAL1, SIGLEC12, SIGLEC15, SLAIN1, SLC1A1, SLC1A5, SLC26A7, SLC39A8, SLC6A12, SLC6A20, SLC7A1, SLC7A11, SLC7A4, SLC9A2, SLIT1, SMAD9, SNX29, SNX30, SOX17, SPATA6L, SPP1, SQLE, STEAP4, SULF1, SULT1E1, SYN3, SYNE2, TESMIN, TFCP2L1, THBS2, THEM4, TIMP3, TM9SF3, TMC5, TMEM252, TMEM80, TNFAIP2, TNFRSF8, TRPM6, TSPAN1, TUBB3, TXNDC16, UFM1, USP53, VIPR1, WFDC8, WNT7A, XDH, XXYLT1, ZDHHC6, ZNF248, ZNF275, ZNF430, ZNF436, ZNF479, ZNF621
Column: Table_2.XLSX-DE_mRNA_71331-Unnamed_0
Caption: hsa-miR-96-5p are also highly expressed in RIF in the profiles of GSE71331 and GSE71332 (**Supplementary Table 2**)  The differentially expressed genes (DEGs) list of GSE71331/71332  Click here for additional data file

Paper: PMC8344057
